Paper: PMC11974963
Source: Rummagene, which extracts columns of genes from supplementary tables. Genes are given as human symbols even where the study used another organism, and not in the table's order.

Column: mbc-36-ar33-s002.xlsx-2A-_Proteome-Gene_Name
Genes (210): A2M, ABLIM1, ACBD7, ACE, ADARB1, ADD2, ADRA2A, AHSG, AIF1L, AK5, ALDH1L2, ANXA6, AP1S2, APOE, APOOL, ARHGAP18, ARHGAP26, ARHGAP28, ARHGAP42, ARHGAP6, ARHGDIB, ARHGEF28, ARMC9, ARVCF, ASL, ASTN2, ATP1B3, ATP7B, BAIAP2, BCHE, BET1, C1orf21, C2orf72, C7, CA8, CASZ1, CBR3, CD63, CD9, CD99, CGNL1, CGREF1, CHRM3, CHRNA3, CKMT1A, CLVS2, CNN2, COL14A1, COL3A1, COLEC11, COTL1, COX17, CPNE2, CPVL, CREB5, CRYM, CSRP1, DCN, DCX, DEPTOR, DGKI, DIAPH2, DOCK5, DPP6, DYNC1I1, EBF1, EEIG2, EIF2AK3, EML6, EPPK1, ETFA, ETFB, F5, FAM111A, FAM114A1, FAM13A, FAM241A, FAT1, FBXL7, FILIP1, FRY, GALNT14, GBP2, GBP4, GC, GFRA3, GLI2, GNG2, GPC1, GPC3, GPRIN3, GRAMD4, GUCY1A1, HBA1, HDAC7, HEBP2, HSPA4L, ICAM2, IL17RD, ISOC1, ITGA1, ITGA6, ITGB5, JUP, KCTD16, KIF1A, L1CAM, LDAF1, LETMD1, LIMCH1, LRRC8C, LRRN2, LTF, LUM, MAN1A1, MAOA, MAOB, MAST4, MB21D2, MFGE8, MOB3B, MOXD1, MT1F, MTCL3, MYLK, NAP1L5, NAV1, NCAM1, NCAM2, NCOA7, NDRG1, NECTIN2, NEFH, NGFR, NIPSNAP1, NSG1, NTRK1, OTULINL, PALMD, PCBP3, PCK2, PCSK7, PCYT1B, PDGFRA, PDHA1, PDHB, PDK3, PEG10, PGAP4, PHYHIPL, PIR, PITPNM1, PLAUR, PLD6, PLEKHA6, PLG, PNPO, PPEF1, PPFIBP2, PRKCQ, PROCR, PRPH, PTBP2, PTN, PTPRE, RBP1, RBPMS, RELN, RET, RFTN1, RGS3, ROMO1, ROR2, RP2, RPS6KA6, S100A6, SCG2, SDC2, SEMA6D, SFRP1, SGSM1, SH3PXD2A, SNTB1, SORBS2, SORBS3, SORL1, SPIN2B, SRGAP1, SYDE1, SYT9, TAGLN, TAPBP, TEAD2, TENM4, TF, THSD7A, TJP2, TMEM100, TMT1B, TNS3, TP53I3, TPBG, TRIO, TSR2, VAT1L, VGF, YBEY, ZCCHC24, ZNF185, ZNF423

Column: mbc-36-ar33-s002.xlsx-2A-_Phospho-proteome-Gene_Name
Genes (160): ABCB1, ABI1, ABLIM1, ACIN1, ACLY, ADD2, AFDN, AHCTF1, AHNAK, AHSG, AKAP5, AKT1S1, ARAF, ARFGAP2, ARHGAP11A, ARHGAP32, ARHGEF2, ARVCF, BAG3, BCL2L12, BCL9L, BLTP3B, BOD1L1, BRCC3, BRD1, C11orf96, CARMIL1, CCDC102A, CHRM1, CIC, CLASP2, CLVS2, CRNKL1, DACH1, DACT3, DCX, DDX17, DDX52, DIDO1, DIP2B, DNAJC2, DNM1, DOCK7, DPY19L1, EIF2AK3, EIF4G1, ELOA, FAM117B, FAM13A, FOXK1, FRY, GAS2, GOLGA4, GPI, GPRIN3, GSK3A, H4C1, HECW2, HMBOX1, HMGB1, HMGCR, HMOX1, HMX3, HTATSF1, JPT2, KDM3B, KIF1A, KMT2A, LIMCH1, MACO1, MAP1B, MAP2, MAP4, MARK2, MARK3, MRTFB, MTCL3, MTOR, MYCN, NAB1, NCAM1, NCBP2, NCOA7, NDRG2, NEFH, NFIB, NFIX, NGFR, NOSIP, NPAT, NUMA1, NUP54, OSBPL3, OXSR1, PACS1, PALLD, PDE4B, PEA15, PFKP, PLCB3, PLEKHA6, PLXNA2, PNN, PPFIBP2, PPP1R12A, PPP1R13B, PRRT4, RAB23, RB1, RBM22, RC3H2, RET, RFTN1, RPGR, RPS17, RPS6, RPTOR, RTN1, SATB1, SCD, SETD5, SF3B1, SH3GL1, SHOX2, SHROOM3, SLC4A7, SLC6A15, SMG7, SMO, SNX17, SPECC1L, SPTBN1, SSTR2, STIM1, STK10, SYDE1, SYN1, SYNM, TCF4, TJP2, TLE5, TMEM237, TMPO, TNIK, TNS3, TP53BP2, TRIO, TRRAP, TTC14, UVRAG, VIPAS39, WASHC2A, WDFY3, WDR44, WDR7, WIZ, ZC3HC1, ZNF423, ZNF608, ZYX

Column: mbc-36-ar33-s002.xlsx-2D-_Complex_IV_subunits_chap-Gene_Name
Genes (16): COA3, COA5, COA7, COX15, COX17, COX5B, COX6A1, COX6C, COX7A2, COX7C, COXFA4, HIGD2A, MT-CO1, MT-CO2, MT-CO3, SURF1

Column: mbc-36-ar33-s002.xlsx-2E-_All_Proteome_gene_ontology-Genes
Genes (10): ACLY, ARHGAP11A, DDX17, ITGB5, PDHA1, RB1, RPTOR, SATB1, SDC2, TRIO

Column: mbc-36-ar33-s002.xlsx-2E-_All_Proteome_gene_ontology-Unnamed_6
Genes (10): ARHGEF28, GAS2, GPC1, ITGA1, PDGFRA, PDHA1, PDK3, RPS6, SEMA6D, TRIO

Column: mbc-36-ar33-s002.xlsx-2E-_All_Proteome_gene_ontology-Unnamed_7
Genes (11): ACIN1, ARHGDIB, FAM13A, GPC3, ITGA1, MTOR, PDHB, PDK3, SORBS3, SYNM, TAGLN

Column: mbc-36-ar33-s002.xlsx-2E-_All_Proteome_gene_ontology-Unnamed_8
Genes (11): ARHGAP18, ARHGEF2, CHRNA3, DCN, EBF1, EIF4G1, GSK3A, L1CAM, MYLK, PDHB, PRKCQ

Column: mbc-36-ar33-s002.xlsx-2E-_All_Proteome_gene_ontology-Unnamed_9
Genes (8): ABCB1, ARHGAP28, ARHGAP6, DNM1, HMGB1, JUP, L1CAM, PCK2

Column: mbc-36-ar33-s002.xlsx-2E-_All_Proteome_gene_ontology-Unnamed_10
Genes (7): ARHGAP26, DNM1, ITGB5, LUM, RPS6KA6, SRGAP1, TJP2

Column: mbc-36-ar33-s002.xlsx-2E-_All_Proteome_gene_ontology-Unnamed_11
Genes (5): ARHGAP6, COL3A1, MAST4, PTN, RPS6KA6

Column: mbc-36-ar33-s002.xlsx-2E-_All_Proteome_gene_ontology-Unnamed_12
Genes (5): ABLIM1, COL3A1, HMGCR, NUMA1, SYDE1

Column: mbc-36-ar33-s002.xlsx-2E-_All_Proteome_gene_ontology-Unnamed_13
Genes (5): ABLIM1, ARHGAP32, ARHGAP6, RGS3, TPBG

Column: mbc-36-ar33-s002.xlsx-S2B-_Metabolic_Transcripts-Gene_Name
Genes (353): ACACB, ACAT1, ACAT2, ACOX1, ADA, ADORA2A, AFMID, AGXT2, AKT1S1, AKT2, AKT3, ALDH2, ALDOA, AMDHD1, AMPD3, APOE, APRT, ARF5, ARID2, ASCL1, ASH1L, ASL, ASNS, ATF4, ATF7, ATG101, ATG2B, ATP5F1D, ATP6V1F, BAD, BCL2, BLK, BRCA1, BRCA2, BRCC3, BRIP1, BUB1, BUB1B, CACNA1A, CACNG3, CAD, CAT, CBL, CCNA1, CCNA2, CCNB2, CCND1, CD19, CD276, CD28, CD40LG, CD63, CD68, CDC20, CDCA5, CDCA8, CENPA, CHMP2A, CHMP6, CLOCK, CLSPN, CMKLR1, COG7, COL4A1, COL6A1, COL6A3, COPS6, COX14, COX5B, COXFA4, CPT1A, CTCF, CTPS1, CTSD, CTSS, CXCR6, DDC, DEPTOR, DERA, DGUOK, DTL, DUOX2, ECHS1, EGFR, EHHADH, ENO1, EPC1, ERCC6, ERN1, EXO1, EZH2, FABP5, FAH, FANCA, FANCD2, FANCI, FASN, FCF1, FDXR, FGF1, FH, FNIP1, FNIP2, FOLR1, FOXM1, FOXP3, FTCD, G6PD, GABARAP, GAPDH, GAPDHS, GAPVD1, GART, GATM, GBA1, GDA, GLRX, GLS, GLUD1, GMPR, GMPR2, GNS, GOT1, GPI, GPX1, GPX4, GTSE1, GUSB, H6PD, HACD2, HADH, HEXA, HEXB, HIF1A, HIF3A, HJURP, HK2, HLA-A, HLA-C, HLA-E, HMOX1, HPRT1, HSD17B8, HSF2, HSPA2, HSPA4, HSPE1, ICOS, IDH1, IDH2, IDH3A, IDH3B, IDNK, IL7, IMPDH1, IMPDH2, ITGA1, ITGB5, JAK2, KANSL1, KIF2C, KLRD1, KMT2A, KMT2E, KPNA2, KRAS, KRT1, KYAT1, KYAT3, LAMB1, LAMC1, LAMTOR4, LDHA, LDHB, LEPR, LTA4H, MAP1LC3B, MAP2K2, MAP3K12, MAPDA, MAPK1, MAPK8, MAPK8IP1, MAPT, MAT1A, MAT2A, MKI67, MLYCD, MPC1, MSH2, MSRB2, MTOR, MYBL2, MYC, MYCN, NADK2, NCAPH, NDC1, NDUFA12, NDUFA6, NDUFA7, NDUFB1, NDUFB11, NDUFB2, NDUFB4, NDUFB7, NDUFS7, NEDD8, NEU1, NFKB2, NGFR, NME1, NOD2, NOX4, NPM1, NPR2, NQO1, NR2F1, NRAS, NT5E, NUP205, NUP62, OAT, ODC1, OGDH, PCK2, PCLAF, PDGFRB, PDHA1, PDK1, PDK2, PDK3, PDK4, PDP1, PDPK1, PEBP1, PFKL, PFKM, PGAM2, PGD, PGK1, PGM2, PHGDH, PIK3CA, PIK3R1, PIK3R2, PIK3R3, PKLR, PKM, PLA2G15, PLCG1, PLK1, PNP, POLE, POLR2A, PPAT, PPM1A, PRDX1, PRDX5, PRIM1, PRIM2, PRKAA2, PRKAB2, PRKCG, PRKN, PRPS1, PRR5, PSAT1, PSMA3, PSMB1, PSMB10, PSMB3, PSMC1, PSMD13, PSPH, PYCR1, PYCR3, RAD51, RAD51AP1, RBBP5, RBKS, REST, RICTOR, RIMKLA, RPL23, RPLP0, RPS6KB1, RRAGC, RRM1, RRM2, SCD, SERINC1, SHMT2, SLC16A1, SLC16A13, SLC16A2, SLC16A6, SLC1A5, SLC25A1, SLC2A1, SLC2A14, SLC3A1, SLC3A2, SLC6A12, SLC7A11, SLC7A5, SOD1, SOS2, SOX2, SPIB, SQSTM1, SREBF1, SREBF2, SRM, SRR, STAM2, STAT1, STAT3, STK3, TALDO1, TBK1, TCL1A, TECR, TFAM, TFRC, TIMELESS, TK1, TK2, TLK2, TLR10, TLR7, TNFRSF4, TP53, TPX2, TXN, TXNRD1, TYMS, UBB, UBE2C, UBE2T, UCK1, UCK2, UMPS, UPP1, UQCR10, UQCRQ, VEGFA, WDR45, XRCC2, ZNF136, ZNF253, ZNF91, ZNF93

Column: mbc-36-ar33-s002.xlsx-S2_Neuropathology_Transcripts-Gene_Name
Genes (37): ACTN1, ADRA2A, BCHE, CLU, CNKSR2, COL4A1, DBH, DCX, DDIT3, GRIA3, GRIA4, GRM8, HGF, HIF1A, IL13RA1, ITGA5, L1CAM, LMNA, NCAM1, NEFL, NEGR1, NPY, NQO1, NTS, OSMR, PLAAT3, RET, SERPINB6, SOX9, STX1A, SYT4, TGFB1, THY1, TNC, TNFRSF1A, TPM1, VIP

Column: mbc-36-ar33-s002.xlsx-S2C_mTOR_annotated_transcripts-Gene_Name
Genes (15): AKT3, BDNF, DEPTOR, EGFR, FGF2, FNIP1, FNIP2, IGF1R, MAPK1, MAPK3, MTOR, MYC, PRKCG, RASGRP1, RRAGC

Column: mbc-36-ar33-s002.xlsx-S2D_Met_Transcripts_Down_KEGG-Genes
Genes (5): GPI, LDHA, PDGFRB, PNP, SREBF1

Column: mbc-36-ar33-s002.xlsx-S2D_Met_Transcripts_Down_KEGG-Unnamed_8
Genes (5): FASN, MYC, PGK1, PIK3R3, UMPS

Column: mbc-36-ar33-s002.xlsx-S2D_Met_Transcripts_UP_KEGG-Genes
Genes (5): HEXB, NGFR, PLA2G15, PRKCG, SLC7A5

Column: mbc-36-ar33-s002.xlsx-S2D_Met_Transcripts_UP_KEGG-Unnamed_6
Genes (5): CD63, G6PD, HEXA, MAPK1, SLC7A5

Column: mbc-36-ar33-s002.xlsx-S2D_Met_Transcripts_UP_KEGG-Unnamed_7
Genes (5): GUSB, HEXB, LAMB1, PGAM2, RRAGC

Column: mbc-36-ar33-s002.xlsx-S3A_Transcription_factor_enric-Genes
Genes (8): GALNT14, GPI, MOXD1, NDUFA12, NGFR, PRR5, RET, ZNF253

Column: mbc-36-ar33-s002.xlsx-S3A_Transcription_factor_enric-Unnamed_7
Genes (10): BUB1B, CHRNA3, DOCK5, ENO1, FAM13A, GALNT14, ITGB5, PDGFRA, TRIO, ZNF253

Column: mbc-36-ar33-s002.xlsx-S3A_Transcription_factor_enric-Unnamed_8
Genes (12): BRCA1, BUB1B, CTCF, ENO1, ETFA, FAM114A1, FCF1, FTCD, MAST4, NDUFA12, PDHA1, TRIO

Column: mbc-36-ar33-s002.xlsx-S3A_Transcription_factor_enric-Unnamed_9
Genes (10): ADARB1, APOOL, COX17, CTCF, ETFB, HJURP, ICAM2, PPAT, TECR, WDR45

Column: mbc-36-ar33-s002.xlsx-S3A_Transcription_factor_enric-Unnamed_10
Genes (10): ARHGAP6, BRCA1, ETFA, JUP, NUP62, PCSK7, PEBP1, RPLP0, SOX2, SPIB

Column: mbc-36-ar33-s002.xlsx-S3A_Transcription_factor_enric-Unnamed_11
Genes (11): ALDH2, CDC20, ETFB, FCF1, FDXR, MAPDA, SDC2, SOX2, SYDE1, TMEM100, WDR45

Column: mbc-36-ar33-s002.xlsx-S3A_Transcription_factor_enric-Unnamed_12
Genes (11): AKT2, ARHGAP6, CCND1, CSRP1, DEPTOR, MAP1LC3B, RGS3, SLC16A6, SLC2A1, SOX2, TPBG

Column: mbc-36-ar33-s002.xlsx-S3A_Transcription_factor_enric-Unnamed_13
Genes (11): AKT3, ALDH2, ATP7B, CCND1, COX17, MYLK, PEBP1, PGM2, PPAT, RGS3, TCL1A

Column: mbc-36-ar33-s002.xlsx-S3A_Transcription_factor_enric-Unnamed_14
Genes (12): AKT2, ARHGAP18, ATP7B, BRCA1, C7, HEBP2, MYBL2, PDK2, PDK3, PDK4, PEG10, PPAT

Column: mbc-36-ar33-s002.xlsx-S3A_Transcription_factor_enric-Unnamed_15
Genes (11): AKT3, ARHGDIB, BRCA2, CSRP1, CTSD, FDXR, KPNA2, MAN1A1, MAP1LC3B, PSPH, SORBS2

Column: mbc-36-ar33-s002.xlsx-S3A_Transcription_factor_enric-Unnamed_16
Genes (11): AK5, ARHGAP42, CA8, CMKLR1, LEPR, PALMD, PDK2, PDK3, PDK4, SLC16A6, WDR45

Column: mbc-36-ar33-s002.xlsx-S3A_Transcription_factor_enric-Unnamed_17
Genes (12): ARMC9, CPT1A, G6PD, GFRA3, KPNA2, LEPR, PCYT1B, PDK1, RGS3, SLC16A6, SOX2, TMT1B

Column: mbc-36-ar33-s002.xlsx-S3A_Transcription_factor_enric-Unnamed_18
Genes (12): AMPD3, ARMC9, CDC20, EBF1, EPC1, GFRA3, LEPR, MYLK, NCAM1, TALDO1, TEAD2, TLK2

Column: mbc-36-ar33-s002.xlsx-S3A_Transcription_factor_enric-Unnamed_19
Genes (12): AMPD3, CPNE2, DCN, EPC1, F5, FOXP3, HLA-E, MAPDA, MT1F, PDK2, THSD7A, TLK2

Column: mbc-36-ar33-s002.xlsx-S3A_Transcription_factor_enric-Unnamed_20
Genes (11): CA8, ERN1, HLA-E, PDK1, PHGDH, ROR2, SFRP1, TAPBP, TCL1A, TK1, TNFRSF4

Column: mbc-36-ar33-s002.xlsx-S3A_Transcription_factor_enric-Unnamed_21
Genes (12): A2M, ACOX1, ALDH2, CMKLR1, DPP6, EML6, JAK2, LETMD1, MAN1A1, PPM1A, S100A6, TALDO1

Column: mbc-36-ar33-s002.xlsx-S3A_Transcription_factor_enric-Unnamed_22
Genes (12): ABLIM1, AKT1S1, CPNE2, CREB5, CTSD, EXO1, GC, NAV1, PDK1, PRKCQ, PSMA3, SFRP1

Column: mbc-36-ar33-s002.xlsx-S3A_Transcription_factor_enric-Unnamed_23
Genes (12): AMPD3, CHRNA3, G6PD, GBP4, KIF1A, NCOA7, NDUFS7, RGS3, TIMELESS, TK1, TNFRSF4, ZNF91

Column: mbc-36-ar33-s002.xlsx-S3A_Transcription_factor_enric-Unnamed_24
Genes (12): ACE, COL6A3, CSRP1, HADH, HLA-E, MAOB, MAP2K2, MAPT, MYCN, PDK1, SCG2, UPP1

Column: mbc-36-ar33-s002.xlsx-S3A_Transcription_factor_enric-Unnamed_25
Genes (11): ALDOA, CMKLR1, DGKI, FILIP1, HSPA4L, LIMCH1, MSH2, PDK2, PROCR, TNFRSF4, ZNF185

Column: mbc-36-ar33-s002.xlsx-S3A_Transcription_factor_enric-Unnamed_26
Genes (10): ACOX1, APOOL, CLOCK, COX17, CRYM, KCTD16, LETMD1, PSPH, SEMA6D, SREBF1

Column: mbc-36-ar33-s002.xlsx-S3A_Transcription_factor_enric-Unnamed_27
Genes (12): AKT1S1, ARHGAP18, ATP1B3, CD63, CMKLR1, CREB5, G6PD, LTF, LUM, PCYT1B, PPEF1, PRIM2

Column: mbc-36-ar33-s002.xlsx-S3A_Transcription_factor_enric-Unnamed_28
Genes (11): EML6, FH, GRAMD4, MAP2K2, PGD, SHMT2, SREBF1, TAGLN, TIMELESS, TP53, TPBG

Column: mbc-36-ar33-s002.xlsx-S3A_Transcription_factor_enric-Unnamed_29
Genes (11): ADD2, CHRNA3, COL6A3, FAM114A1, G6PD, GPX4, HLA-E, NDUFS7, OAT, ODC1, SORBS2

Column: mbc-36-ar33-s002.xlsx-S3A_Transcription_factor_enric-Unnamed_30
Genes (11): ALDOA, ARHGAP28, CDCA8, EML6, GPX4, HDAC7, PDPK1, PRPS1, SDC2, SHMT2, SLC1A5

Column: mbc-36-ar33-s002.xlsx-S3A_Transcription_factor_enric-Unnamed_31
Genes (11): ARVCF, CACNA1A, CAD, CASZ1, COX17, DCN, MFGE8, MYCN, NOD2, PGD, PSMD13

Column: mbc-36-ar33-s002.xlsx-S3A_Transcription_factor_enric-Unnamed_32
Genes (11): ABLIM1, AMPD3, ARHGAP18, BRCC3, CLOCK, COL4A1, ECHS1, GPRIN3, HLA-E, LDHA, PIK3R2

Column: mbc-36-ar33-s002.xlsx-S3A_Transcription_factor_enric-Unnamed_33
Genes (11): ASH1L, COL3A1, HIF1A, MT1F, NME1, PLG, PRIM2, PSMB3, PSMD13, RELN, SLC1A5

Column: mbc-36-ar33-s002.xlsx-S3A_Transcription_factor_enric-Unnamed_34
Genes (11): APRT, ASCL1, CDCA5, FH, FOXP3, NCAPH, NEU1, PRKCQ, PTN, RP2, YBEY

Column: mbc-36-ar33-s002.xlsx-S3A_Transcription_factor_enric-Unnamed_35
Genes (11): CCNA1, COX5B, DCX, HLA-E, MAPK1, OAT, ODC1, PALMD, PDHB, PPEF1, STK3

Column: mbc-36-ar33-s002.xlsx-S3A_Transcription_factor_enric-Unnamed_36
Genes (10): ARVCF, CBL, CDCA8, CNN2, FNIP1, MYCN, PNPO, PPM1A, SPIN2B, SQSTM1

Column: mbc-36-ar33-s002.xlsx-S3A_Transcription_factor_enric-Unnamed_37
Genes (11): ABLIM1, C7, CACNA1A, CLVS2, HSD17B8, NCOA7, NDUFA7, NDUFB1, NDUFS7, TP53, ZNF91

Column: mbc-36-ar33-s002.xlsx-S3A_Transcription_factor_enric-Unnamed_38
Genes (10): ACAT2, BRCC3, COL4A1, FILIP1, GC, HDAC7, MYCN, SHMT2, SLC16A1, YBEY

Column: mbc-36-ar33-s002.xlsx-S3A_Transcription_factor_enric-Unnamed_39
Genes (11): COL6A3, GBP2, ITGA6, MSH2, PALMD, PRDX1, PRDX5, PSMD13, RRM2, SLC1A5, UBB

Column: mbc-36-ar33-s002.xlsx-S3A_Transcription_factor_enric-Unnamed_40
Genes (11): AFMID, ASCL1, ASTN2, CDCA5, DYNC1I1, KIF2C, LDHA, NDUFS7, PKLR, PNPO, PRDX1

Column: mbc-36-ar33-s002.xlsx-S3A_Transcription_factor_enric-Unnamed_41
Genes (10): ACOX1, CDCA8, COX5B, DPP6, GC, MFGE8, NEU1, TLR10, UBE2C, VAT1L

Column: mbc-36-ar33-s002.xlsx-S3A_Transcription_factor_enric-Unnamed_42
Genes (11): AGXT2, ALDOA, CBL, CPVL, GBP2, HMOX1, KIF2C, MAPK8, NGFR, PGK1, PHYHIPL

Column: mbc-36-ar33-s002.xlsx-S3A_Transcription_factor_enric-Unnamed_43
Genes (11): CACNA1A, CHMP6, FBXL7, GRAMD4, HMOX1, PDHA1, RICTOR, STAT3, TLR10, VAT1L, YBEY

Column: mbc-36-ar33-s002.xlsx-S3A_Transcription_factor_enric-Unnamed_44
Genes (10): ARHGAP18, CGREF1, GPC1, HSD17B8, MAPT, PLCG1, PYCR1, TJP2, TP53, ZNF185

Column: mbc-36-ar33-s002.xlsx-S3A_Transcription_factor_enric-Unnamed_45
Genes (11): ACAT2, AFMID, CLSPN, CREB5, GART, HSPE1, JUP, PCK2, PDHA1, SLC1A5, UMPS

Column: mbc-36-ar33-s002.xlsx-S3A_Transcription_factor_enric-Unnamed_46
Genes (11): BET1, CD99, HDAC7, LUM, PDHA1, PLD6, ROMO1, SLC16A13, SQSTM1, TP53, ZNF185

Column: mbc-36-ar33-s002.xlsx-S3A_Transcription_factor_enric-Unnamed_47
Genes (10): APOOL, ATP6V1F, CKMT1A, DTL, GAPDH, GLUD1, NDRG1, PLCG1, STAT1, YBEY

Column: mbc-36-ar33-s002.xlsx-S3A_Transcription_factor_enric-Unnamed_48
Genes (9): ASNS, CD40LG, CD63, FNIP1, GABARAP, GAPDH, JUP, PRDX1, RFTN1

Column: mbc-36-ar33-s002.xlsx-S3A_Transcription_factor_enric-Unnamed_49
Genes (10): AFMID, DPP6, ECHS1, EIF2AK3, KIR3DL1, LUM, PRPS1, PYCR1, RIMKLA, RPS6KB1

Column: mbc-36-ar33-s002.xlsx-S3A_Transcription_factor_enric-Unnamed_50
Genes (8): CKMT1A, FANCI, FASN, FH, L1CAM, NEU1, PDP1, PRKAA2

Column: mbc-36-ar33-s002.xlsx-S3A_Transcription_factor_enric-Unnamed_51
Genes (10): BCL2, ECHS1, EIF2AK3, HMOX1, NTRK1, PGK1, SHMT2, SLC16A13, SORBS2, UCK2

Column: mbc-36-ar33-s002.xlsx-S3A_Transcription_factor_enric-Unnamed_52
Genes (10): AIF1L, CD40LG, CHMP2A, ISOC1, PLEKHA6, PSMD13, RICTOR, RRM2, SHMT2, SORL1

Column: mbc-36-ar33-s002.xlsx-S3A_Transcription_factor_enric-Unnamed_53
Genes (10): CDCA5, ERCC6, FAM111A, GLUD1, LTA4H, PLCG1, PSMD13, RAD51, SORBS2, ZNF185

Column: mbc-36-ar33-s002.xlsx-S3A_Transcription_factor_enric-Unnamed_54
Genes (9): AIF1L, EZH2, FAM111A, GBA1, GC, MSRB2, PLCG1, PTPRE, RBPMS

Column: mbc-36-ar33-s002.xlsx-S3A_Transcription_factor_enric-Unnamed_55
Genes (9): CHMP2A, CLSPN, DIAPH2, FAM111A, IDH1, NDUFB2, PIK3R2, PTPRE, ZNF423

Column: mbc-36-ar33-s002.xlsx-S3A_Transcription_factor_enric-Unnamed_56
Genes (9): CDCA8, COPS6, EPPK1, FANCA, KRAS, PPFIBP2, RIMKLA, UQCR10, VAT1L

Column: mbc-36-ar33-s002.xlsx-S3A_Transcription_factor_enric-Unnamed_57
Genes (9): CACNA1A, ERCC6, HSPE1, LDAF1, PCK2, SRGAP1, TJP2, TYMS, UCK1

Column: mbc-36-ar33-s002.xlsx-S3A_Transcription_factor_enric-Unnamed_58
Genes (7): CD99, HIF1A, NDUFB1, NFKB2, PDHA1, PIR, UBE2T

Column: mbc-36-ar33-s002.xlsx-S3A_Transcription_factor_enric-Unnamed_59
Genes (7): ACE, CD9, CENPA, OGDH, PTPRE, SLC3A2, STAT1

Column: mbc-36-ar33-s002.xlsx-S3A_Transcription_factor_enric-Unnamed_60
Genes (7): ASNS, EPPK1, FAT1, NCAPH, PDHA1, PSAT1, UQCR10

Column: mbc-36-ar33-s002.xlsx-S3A_Transcription_factor_enric-Unnamed_61
Genes (7): APOOL, CD28, IMPDH1, KIR3DL1, SLC1A5, SNTB1, STK3

Column: mbc-36-ar33-s002.xlsx-S3A_Transcription_factor_enric-Unnamed_62
Genes (6): CENPA, FASN, IDH2, NOX4, SORBS3, UBB

Column: mbc-36-ar33-s002.xlsx-S3A_Transcription_factor_enric-Unnamed_63
Genes (6): ASNS, FAT1, GABARAP, PDP1, PRDX1, SERINC1

Column: mbc-36-ar33-s002.xlsx-S3A_Transcription_factor_enric-Unnamed_64
Genes (6): BCL2, HSF2, HSPA2, NT5E, UCK2, ZNF136

Column: mbc-36-ar33-s002.xlsx-S3A_Transcription_factor_enric-Unnamed_65
Genes (6): COL3A1, EZH2, NEU1, SLC16A13, SNTB1, SRR

Column: mbc-36-ar33-s002.xlsx-S3A_Transcription_factor_enric-Unnamed_66
Genes (6): GLUD1, MAP3K12, PGK1, POLR2A, PRR5, RAD51

Column: mbc-36-ar33-s002.xlsx-S3A_Transcription_factor_enric-Unnamed_67
Genes (5): CD40LG, HMOX1, PSMB3, UCK1, ZNF253

Column: mbc-36-ar33-s002.xlsx-S3A_Transcription_factor_enric-Unnamed_68
Genes (5): MOXD1, MSRB2, NEU1, PLCG1, UQCRQ

Column: mbc-36-ar33-s002.xlsx-S3A_Transcription_factor_enric-Unnamed_69
Genes (5): CHMP2A, CLSPN, DOCK5, FASN, PGK1

Column: mbc-36-ar33-s002.xlsx-S3A_Transcription_factor_enric-Unnamed_70
Genes (5): FAT1, FNIP1, KRAS, MAPK1, MAST4

Column: mbc-36-ar33-s002.xlsx-S3A_Transcription_factor_enric-Unnamed_71
Genes (5): ATP6V1F, CHMP2A, ERCC6, LTA4H, RPLP0

Column: mbc-36-ar33-s002.xlsx-S3A_Transcription_factor_enric-Unnamed_72
Genes (5): EZH2, NQO1, PLCG1, TECR, TJP2
